Paper: PMC11448505
Source: Rummagene, which extracts columns of genes from supplementary tables. Genes are given as human symbols even where the study used another organism, and not in the table's order.

Column: 41598_2024_74347_MOESM1_ESM.docx-0-Genes
Genes (7): CD86, ICAM1, ITGB2, MMP9, S100A9, THBD, TLR2
